Paper: PMC10567875
Source: Rummagene, which extracts columns of genes from supplementary tables. Genes are given as human symbols even where the study used another organism, and not in the table's order.

Column: 414_2023_Article_3007.nxml--Gene
Caption: We performed molecular autopsy by next-generation sequencing. The diagnostic yield in this study was **2**  Detailed overview of genetic findings. CM, cardiomyopathies; SADS, sudden arrhythmic death syndrome; SUDS, sudden unexpected death syndrome; SAD, sudden aortic death; SD, standard deviation; P/LP, pathogenic/likely pathogenic variant; VUS*, interesting variant of unknown significance; RF, risk factor; FH + , positive family history; FH − , negative family history; SCD, sudden cardiac death; ICD, inherited cardiac diseaseGLAPM1, PM2, PP3, PP5MYBPC3SCN5ARBM20FHL1TTNFLNCMYPNCOL3A1TGFBR1KCNH2RYR2TNNT2MYH7SCNA5DESDSPCTNNA3PRKAG2DPP6LMNABS1KCNE1
Genes (21): COL3A1, CTNNA3, DES, DPP6, DSP, FHL1, FLNC, GLA, KCNE1, KCNH2, LMNA, MYBPC3, MYH7, MYPN, PRKAG2, RBM20, RYR2, SCN5A, TGFBR1, TNNT2, TTN
